Paper: PMC6360726
Source: Rummagene, which extracts columns of genes from supplementary tables. Genes are given as human symbols even where the study used another organism, and not in the table's order.

Column: 40659_2019_Article_213.nxml--Gene_set
Caption: gene set G1 that had 259 nodes (including 25 TFs and 31 miRNAs) and 6**8**  The top 30 nodes with higher degrees in the integrated networks for gene set G1 and gene set G2NodeSYNJ1USP25TBL1XR1NCOA2PIK3R1XRN1CHD9BAZ2BPIAS1ATRXARHGAP5MIR-200BMIR-200CMIR-429HSP90B1WDFY3TRIM23INSIG1ATMSEPT2MIR-203PSME4EIF3AZMYM2EPRSCNOT6ATF2MIR-15AMIR-16MIR-15B
Genes (18): ATM, CHD9, DDX3X, EIF5B, EPRS1, ERBB4, GCK, HSP90B1, KDM6B, MAPK11, NCOA2, NUP133, PIAS1, PIK3CB, PIK3R1, RPL3, USP25, WNT3A
